Paper: PMC3395433
Source: Rummagene, which extracts columns of genes from supplementary tables. Genes are given as human symbols even where the study used another organism, and not in the table's order.

Column: v1.xml-Table_II-Unnamed_0
Genes (12): GAPDH, ADAM8, CXCR3, IL4, CCL17, MMP9, IL6, VCAM1, IL13, CCL5, PTPN6, CCR4
